Source: Rummagene, which extracts columns of genes from supplementary tables. Genes are given as human symbols even where the study used another organism, and not in the table's order.

Genes (8): LAMB1, PRKCB, ELANE, PIK3R2, FGFR4, HPGD, CD47, CRK
Column: or-41-04-2241.nxml--Gene_protein_name

Paper: PMC6412453
